Gene lists read by software from the paper's tables and supplementary files (Rummagene). Names were converted to human gene symbols, whatever the organism studied; row order is not kept.

Genes (54): MSRA, TENM4, STARD9, HAPSTR1, CACNA1C, CUL4A, MDFIC2, THSD7A, NUF2, SHANK2, FKBP2, RPL13, FADS2, MRPS33, PACS1, RPS6KA2, ZNF592, ADO, SSBP2, POU3F2, ITIH1, PLXNA4, ANK3, SRPK2, SYNE1, BLTP1, SLC25A17, CD47, ADCY2, PLEC, ADD3, HDAC5, OSBPL2, HLA-C, TRANK1, FURIN, ERBB2, HOMER1, CACNB2, SP4, PC, SCN2A, LMAN2L, CERS6, HOMER2, GRIN2A, MAD1L1, DOCK2, KDM3B, KCNB1, BCL11B, WFDC12, STK4, RTN4RL1
Column: 41593_2025_1998_MOESM3_ESM.xlsx-Table_S2-Unnamed_23

Genes (11): FURIN, SYNE1, HAPSTR1, THSD7A, SCN2A, SHANK2, ERBB2, DOCK2, FKBP2, RTN4RL1, RPL13
Column: 41593_2025_1998_MOESM3_ESM.xlsx-Table_S4-Unnamed_3

Genes (12): RPL13, THSD7A, SHANK2, CACNA1B, DOCK2, SCN2A, THRA, FURIN, RTN4RL1, GSDMA, FKBP2, SYNE1
Column: 41593_2025_1998_MOESM3_ESM.xlsx-Table_S4-Unnamed_4; 41593_2025_1998_MOESM3_ESM.xlsx-Table_S4-Unnamed_5

Genes (14): GSDMB, MED24, DNAJC4, SCN2A, FURIN, DCLK3, FKBP2, PLCB3, TRPT1, KCNK4, TRANK1, FES, CACNA1B, PRDX5
Column: 41593_2025_1998_MOESM3_ESM.xlsx-Table_S5-Unnamed_3

Genes (21): DCLK3, SYNE1, THRA, THSD7A, DNAJC4, INSYN2B, TRANK1, DPH1, FES, RASGRP1, MED24, CRTC3, CACNA1B, FURIN, KCNK4, TRPT1, GSDMB, PLCB3, FKBP2, SCN2A, PRDX5
Column: 41593_2025_1998_MOESM3_ESM.xlsx-Table_S6-Supplementary_Table_S6_Biological_functions_of_high-confidence_genes

Paper: PMC12229890
